Gene lists read by software from the paper's tables and supplementary files (Rummagene). Names were converted to human gene symbols, whatever the organism studied; row order is not kept.

Genes (5): RPP21, CPEB3, EGLN3, GTF3C1, DNAJB12
Column: pone.0007249.s003.xls-Modules-25_Unknown
Caption: adding on to its members only direct neighbours of the full PCIT set (see **Table S2**)  The genes present in each Always Correlated module.(0.03 MB XLS)  Click here for additional data file

Genes (5): PKNOX1, GTPBP4, SLC25A10, DDX27, NPHP3
Column: pone.0007249.s003.xls-Modules-26_Unknown
Caption: adding on to its members only direct neighbours of the full PCIT set (see **Table S2**)  The genes present in each Always Correlated module.(0.03 MB XLS)  Click here for additional data file

Genes (7): SOX18, TMEM176A, TAL1, TEK, LGI4, SOX17, ITGA3
Column: pone.0007249.s003.xls-Modules-27_Vasculature
Caption: adding on to its members only direct neighbours of the full PCIT set (see **Table S2**)  The genes present in each Always Correlated module.(0.03 MB XLS)  Click here for additional data file

Genes (5): RPL29, RPS28, RPS20, RPL13, RPL38
Column: pone.0007249.s003.xls-Modules-28_Ribosomal
Caption: adding on to its members only direct neighbours of the full PCIT set (see **Table S2**)  The genes present in each Always Correlated module.(0.03 MB XLS)  Click here for additional data file

Genes (5): ASIC1, ZNF621, FAIM2, ELAVL3, MAB21L2
Column: pone.0007249.s003.xls-Modules-29_Neuron
Caption: adding on to its members only direct neighbours of the full PCIT set (see **Table S2**)  The genes present in each Always Correlated module.(0.03 MB XLS)  Click here for additional data file

Genes (6): FABP4, PLIN1, TRARG1, PLS1, ADIPOQ, CIDEC
Column: pone.0007249.s003.xls-Modules-31_Fat
Caption: adding on to its members only direct neighbours of the full PCIT set (see **Table S2**)  The genes present in each Always Correlated module.(0.03 MB XLS)  Click here for additional data file

Genes (6): UBE2G1, FBXL4, YPEL3, RWDD2B, ART5, ASB11
Column: pone.0007249.s003.xls-Modules-32_Unknown
Caption: adding on to its members only direct neighbours of the full PCIT set (see **Table S2**)  The genes present in each Always Correlated module.(0.03 MB XLS)  Click here for additional data file

Genes (430): DEK, TAF6L, HIVEP2, PHF19, PRDM1, ZNF521, DBX2, ATF6B, BBX, ILF3, HOXD10, NCOA4, JMJD1C, TP53, GLIS2, TAF3, MYF6, DMRT2, NFE2L2, COPS5, ZNF398, EBF2, NMI, SMARCA4, AEBP1, HDAC6, SPI1, DHX9, MYOD1, GMEB1, SOX17, SERTAD1, DMBX1, SLC30A9, PCGF2, FOXC2, TADA2A, ASXL1, MEIS3, ELF3, CCNT1, TLE2, UHRF1, ARHGAP35, PRDM4, ZHX1, NR2C1, MYC, PRDM16, NFKB2, SOX9, TIAM1, PHC2, ADNP, JUNB, MEOX2, ATF5, ARID2, MYEF2, DMRT1, ETS1, CEBPA, POU6F1, TAL1, CBX8, PIAS4, PRDM10, GTF2I, KDM7A, LBX1, SALL2, NFATC3, MEF2B, THRB, TCF7L1, PHF12, PREB, ZNF358, E2F7, ZNF256, ERCC3, CREB3, PBX2, CDK7, TAF1A, ELF2, TFE3, LDB1, MAZ, SNAI2, BRPF1, MEF2A, SAP30, SOX4, MED19, CREB5, HEY1, GTF2H2, NFIB, EZH2, NFYA, ZNF148, HSBP1, AFF2, FUBP3, FOXP1, GTF2H4, MAX, MRGBP, GTF3C2, SMARCB1, SOX7, HOXC9, TCF3, MBD1, PBX1, AFF1, HOXB3, FHL2, ARID5B, RORA, TRPS1, RUNX1T1, TLX3, SMAD3, TTF2, ZNF3, SMARCC1, ELK4, RERE, KMT2A, JAZF1, SREBF2, SMARCD3, ZNF142, SOX12, NCOA1, GLI1, ETV6, ITGB3BP, CIC, SIN3A, MEIS1, NR2C2, RBBP7, HDAC1, ATF7, TEAD1, ARID3A, GMNN, DDX17, CCND1, CREB3L1, PKNOX2, ZNF583, KLF5, CBX6, PQBP1, HLF, E2F1, FOXC1, NCOR1, HMGB1, PIAS2, BRF2, HMG20B, EP400, OVGP1, ELK3, CREB1, PPARA, KLF9, KLF12, HELLS, ATF3, HOXA5, DEDD, RUNX2, ETS2, CALR, CTNNB1, BAZ2A, BAZ1B, NFYC, ZNF211, L3MBTL2, MED28, TRRAP, VAX2, EWSR1, SIX3, BCL11B, CEBPB, FOXD1, CBX7, REST, GFI1B, SERTAD2, PKNOX1, PITX3, EZH1, MBTPS1, MLLT1, SIX1, GRHL1, MAFF, FLII, ELF4, SNAPC3, USF2, GTF3C1, KDM5B, ZNF263, ZNF277, ERCC2, PIR, GATA2, ABL1, CEBPD, TTF1, MORF4L1, ETV3, HOXC6, USF1, HESX1, LYL1, ARNT2, PAWR, HDAC3, TAF6, PRDM15, TLE5, ZNF74, ZDHHC16, CERS5, KLF6, TCEAL8, NFIX, TBP, MBD3, PHF1, HHEX, ARID4A, MLX, SSBP1, ZHX2, GATA6, SMAD9, RFX3, FOXD2, EHMT1, FUS, HIF1AN, BLZF1, ZNF189, PER1, SOX15, FOSL2, YBX1, DR1, PRDM5, PBX3, HOXA7, PCBD1, GTF2H1, UBTF, ZNF354A, MITF, MEN1, BTF3, RXRA, DMAP1, NCOA2, SMARCAD1, HOXA2, TAF1B, KAT8, FLI1, ZBTB21, JADE3, PYGO2, JMY, MSX2, ZBTB24, YAP1, SP3, SMARCE1, GTF2H3, LZTFL1, MTA1, KLF16, MYCN, MTA2, WWTR1, MED25, BGLAP, GTF2E1, SP1, NFATC4, TFCP2, CREB3L4, PLAGL1, FOXI1, E2F2, CERS2, ESRRA, MDFIC, TBX3, DDX54, TARDBP, GTF2H5, FIZ1, GTF2IRD1, LDB2, NEUROD4, SUV39H1, EBF3, TFEB, E4F1, CHD3, RYBP, COPS2, DDX5, TAF5, NR4A3, DPF2, CNOT6, PHOX2A, PHF2, MDFI, GLI3, DDIT3, MED4, NR1H2, ZNF341, HMG20A, ZNF431, BTAF1, KLF7, KCNIP2, UIMC1, MAF, ZFP36L1, TRIM32, MYBBP1A, MYBL2, HOMEZ, PER3, NR1H3, DEDD2, VBP1, PRDM2, BMI1, TAF2, NRIP2, ETV2, AATF, KAT5, HES6, KAT6B, HOXA1, E2F8, CNOT2, TSHZ3, FOXM1, MEIS2, CNOT3, ASH1L, CBX2, DCP1A, TOX, SMAD1, PARP1, CHD8, RARA, SOX18, HSF4, CDCA7, MECP2, FOXJ3, POU2F1, NFAT5, RFXAP, TCF4, HSF2, IRF1, ASH2L, IRX6, ZNF12, HEYL, PLAGL2, RNF14, GLI2, KDM4A, HOXB7, THAP1, RUNX3, SOX11, MAFB, ALYREF, ILF2, LRRFIP1, CBFA2T2, ZBTB7A, SUZ12, NR2F1, SMAD2, JUND, E2F6, ZNF24, SMARCC2, RELA, BHLHE40, IRF3, TCF7L2, DOT1L, TBX15, ZNF239, TWIST1, ZNF275, PAX2, TBX19, FOS, RNF4, JADE1, SPDEF, NAB1, CDCA4, NCOA3, MYOG
Column: pone.0007249.s002.xls-Sheet1-Transcription_Factors
Caption: each sequence. We then text searched for the following strings: “chromatin” and “signal.” (see **Table S1**)  The list of transcriptional regulators used to map the network based on bona fide DNA binding TF, plus text searching GO terms for “chromatin,” and “signal.”(0.04 MB XLS)  Click here for additional data file

Genes (403): RND3, CCKAR, ADCYAP1R1, ANGPTL2, GPR153, CNTN1, ASB5, PRKCD, EFNB2, MS4A8, RELA, RGS20, HDGF, FARP1, NSMAF, GNG2, SPSB2, PTGES, ASB14, RAB9B, PLCH1, OR10P1, PGF, EPHA5, EFNA1, XPR1, SEMA6A, CD53, IFT52, IL2RB, IGFBP5, ITGA10, VAV3, PLCB1, ROR2, TLE5, TOP2A, GPR39, EFNA2, SOS1, WNT10B, SORBS1, GPR83, EPHA2, SH3KBP1, RPS6KA3, P2RY1, SHC2, WNT4, CD8B, SAR1B, PLEKHG1, MAP3K5, LAT2, LGR4, CRABP1, AP3S1, SOCS3, RGS3, OPHN1, SPAG5, PRKRA, RALGAPA2, RIN1, RCAN3, MX1, TIAM1, RASSF8, CHRNE, YWHAQ, STC1, CDK5R1, DTX4, NET1, GNGT2, RTKN, ITGA8, GTPBP4, TLR2, PLEK, WSB1, GSK3B, NAMPT, LOX, ADCY2, DDR2, RASGRP2, SHH, ANK2, GNB5, KIF13B, ARHGAP32, STK24, CCR10, LRP6, UNC5C, GKAP1, PCSK5, PTN, IGF1R, TRAF3, CNR1, IGF1, GRIN2D, WNT5A, ARHGEF3, FGD2, IL17B, ARHGEF18, MICAL1, IL2RA, MAP2K1, CCL26, RAB6A, CRADD, F2R, GFRA1, EPHA4, PPIC, PRKAR1B, BMP4, SH2B2, PTPRF, RAB34, FGF7, C5AR2, CNIH1, GNB3, TGFB2, GNAI1, GPR157, NTRK2, TNXB, REM1, PSD3, GAL3ST4, DCX, ARHGEF11, FASTK, TIE1, TRIM63, ASB11, SRGAP1, FARP2, ARL3, NEDD9, MTSS1, RHOU, LTBP2, RASSF5, INHA, ADAMTS1, RASSF4, GABBR1, TRPV1, ERBB3, SPHK1, IGFBP6, ASB16, EPS8, RAC3, DOK3, APLP2, GRK3, MDFIC, CYTH4, RGL1, EVL, RAPH1, WNT2B, SPARC, SRGAP3, MIB1, APBA3, FZD8, NREP, GPR62, CDK7, PECAM1, PPP2R2C, IL6R, STAP2, MKNK2, SH2B3, MAPKAPK3, SCG5, LTBP4, DVL1, JAK2, GPR162, FZD5, GRM2, SH3GL2, PPP1R1A, ARHGAP44, TNFRSF25, STYXL1, FZD10, ITGA2, PPP3CB, GPBAR1, CORO2A, DPYSL5, FOXC1, PLEKHG2, ASIC1, NPB, THY1, RCAN1, CDC42BPG, PRKAR2B, ASB9, C3AR1, PDPK1, DLGAP4, PRL, TREM1, OGT, HACD3, AKAP7, PTH1R, RGR, ARL9, DCLK1, SRGAP2, CHRND, MBD4, APLN, PLD2, ATP2A2, SH2D1A, ADRA2B, PDE4C, ELMO1, ADGRA2, PTPRD, CDKN1A, OR5AU1, AKT3, IRAK3, DFFB, RAMP2, ANGPTL1, PSEN2, DBNL, GPR37L1, DDR1, GPC3, S100A10, RAB43, GNAI3, GNB4, RGS1, CXCL3, TNFRSF10A, IL17RA, PYGO2, ARHGEF39, CXCR6, ARHGEF25, KREMEN2, SPRY2, TRIM54, CPE, TEK, PIK3R2, RAPGEF1, PDE5A, CHRNG, CAP2, HOMER2, ARHGAP28, ADIPOR2, RGN, DOK2, VAV2, TNC, GAL, SPRY4, PDCD6, IQGAP2, ITGBL1, MATK, HACD1, KSR1, ARHGAP33, CD14, RIN2, SFRP1, GPR173, ITGB4, ADRA1D, OR10H1, RHEBL1, CAMK1, CDC42SE1, DNMBP, NTF3, RASA4, ERAS, RRAS2, PIK3CA, DCLK2, BMPR1A, AKAP13, SPRED1, PRKCQ, NDC80, FZD2, FCGR2B, MFAP4, PRKCI, IGF2, OR5A1, INPP4B, OR10J1, CELSR3, KIT, ARHGAP27, ADGRG2, JAG2, COLEC12, PLEKHG5, RALA, RASD2, MFHAS1, NGFR, ADGRL4, DKK3, GNAT1, BSG, ASB12, FGF18, SMURF1, BAIAP2L2, FGFR4, CDK18, ARHGAP30, RGS10, ADGRF5, GRB7, PPP1R2, CXCL14, INPP5B, PYCARD, RHOC, S100A9, AIFM1, DFFA, SHF, CAMK2G, RGS5, ADGRV1, ERBB2, ABR, KDR, GFRA2, CKS2, LTB, GNA12, SUCNR1, DOCK1, ITSN1, DCBLD2, FGF3, FZD1, RASSF2, GRB14, SFRP4, LEPR, RALGPS2, TYRO3, REM2, IGFBP4, PRKAR2A, LPXN, FGF2, PTCH1, ARL4C, CNTNAP1, RSPO2, ASIC3, DLGAP3, ROCK2, RAB1A, SHC1, GLRB, RAB27B, GEM, DUSP22, SPG7, GNAI2, SPRED2, RAPGEF2, PDGFRA, SH3BP5, TNFAIP6, CXCR4, PITPNC1, AGAP3, APBB1IP, GABRE, TXNL1
Column: pone.0007249.s002.xls-Sheet1-Signal

Genes (23): DMAP1, ARID4A, CHD5, EHMT1, HMGB1, ARID2, MACROH2A2, KDM4D, RNF20, CHD3, CHD8, CBX6, HIRIP3, DOT1L, BAZ1B, MRGBP, SETMAR, HELLS, CBX2, ASF1A, TLK1, EP400, MACROH2A1
Column: pone.0007249.s002.xls-Sheet1-Chromatin

Paper: PMC2749936 (part 3 of 3)
